Source: Rummagene, which extracts columns of genes from supplementary tables. Genes are given as human symbols even where the study used another organism, and not in the table's order.

Genes (5): PTPA, ITCH, HBZ, RPLP0, CBLB
Column: ijmcm-14-472.nxml-Table_1-Gene_name

Paper: PMC11927157
